Paper: PMC12494647 (part 8 of 8)
Source: Rummagene, which extracts columns of genes from supplementary tables. Genes are given as human symbols even where the study used another organism, and not in the table's order.

Column: 10519_2025_10233_MOESM1_ESM.xlsx-S22_stillbirth-Unnamed_1
Genes (1645): PLCG2 RGS18 PLA2R1 PDE4A IGFBP3 SELP NCF1 NAE1 XRCC4 IGFBP1 PZP CYB5R2 SRL S100A6 CDKN1B DDC PLOD2 CFHR1 MMAB SPHK1 UGT1A6 CYB5D2 PYGL SEPSECS BTC IL15RA TSTD1 PCSK7 COLEC10 HS6ST3 PPIC ST3GAL1 FYN MRC2 HS6ST1 LSAMP SERPINA10 SELE CRYZ ACAA1 LTF TRIM3 GDF7 SPATA20 IL6R CTF1 DLL1 DPEP1 LRRTM4 LGR5 CCL28 WWOX CTSE BTD SELPLG NMRK1 KCNAB2 SEMA3C CNN1 CNRIP1 MRE11 HEXIM2 BCAM SPINK7 FCRL1 PXDN PIGR S100A9 FOLR3 LEFTY2 BCL10 ACOT8 C8G PPIL1 HAVCR2 PLD3 ROBO1 VIM ANG DCXR KLRB1 DTD1 CD209 SVEP1 CD14 FAH DDT BPNT1 SH3BGRL3 CCL7 A4GALT PSMB4 RECQL VWC2 THBS1 VAT1 NOTUM PGM2 ERAP1 PCDH10 PDLIM4 PPFIA1 DEF6 DPT PRKCA OXSM HHIP CR2 SIGLEC5 FSTL3 GAA EGFLAM IL2RA LGALS3BP FAM3B UBE2C GALNT3 IL1RN CYB5A TFF3 FAM3D SBDS ACE EPHA4 DARS1 MARK3 RPIA SYK DAPP1 HIBCH TGM4 AGRN KLK8 LRIG3 PSAPL1 PHPT1 KYAT3 SFTPB EREG MTRF1L SIGLEC7 LYZ CD59 SNUPN PACSIN3 PLAAT2 PF4V1 PMM1 PLCG1 GNPNAT1 ANXA2 AP2A2 DYNLL2 GUSB ADIPOQ F11 DLK2 IHH CA8 CCL27 ART3 GALNT13 NCAM2 COLGALT1 IL1R1 PTEN UGT1A1 RTN4R PFKM ADGRF5 TYRO3 MATN3 LILRB2 CYRIB SH3BGRL2 MLYCD FABP4 ENTPD1 CA1 FRZB GREM1 CALCB PLA2G12B IGLL1 PTGFRN AKR1D1 PLXNA4 SCUBE3 NLGN1 TREM2 DNAJB14 SEZ6L NEGR1 CD300A MCL1 PIK3CG HYAL1 SDCBP2 HGFAC TFPI2 TAX1BP3 CLINT1 FCN2 DDOST GSN PLAT STAT6 PNLIPRP1 SLITRK6 ITIH2 MTHFSD CELA2A CAT MDGA1 TWSG1 NDE1 EFNA5 MCEE VOPP1 AS3MT FCGR3A ASIP DTD2 SNCA PRSS8 PKDCC EHBP1 SIRT3 EPHA10 PSAT1 BST1 FASN LANCL1 UNC5C PSG9 LHB CRABP2 PTHLH SIRPB1 HMBS WARS1 NFASC CPOX HSF1 PREP SPARCL1 SFRP1 CRP SCARF2 MGAT1 ADAMTS5 ADAMTS13 HBEGF USP15 NCAM1 TNFSF14 CNDP1 SOSTDC1 ACP5 MANSC4 CHIT1 AARS1 ICAM1 MFGE8 ART4 LRP8 ASRGL1 IL17RD HPCAL1 FAM162A PCOLCE2 PLXNC1 MMP19 PDE3A CCL4L1 MYORG NQO2 SEPTIN11 SAT2 PROC TIGIT UNC5B BMPER B4GALT7 RNASE2 ST8SIA6 CPB2 RIGI C1QC MFAP4 TIRAP SEMA4D APOL3 RBP1 IGFBP6 CCDC126 DARS2 C1R BPGM PKLR LRPAP1 CD7 PDCD6IP SEC22A FGFBP1 DCLK1 TGM3 MDH1 DOC2B EGLN1 SHH NT5DC3 CCL8 SPINK6 CD109 CCL22 MMP12 MAPKAPK2 PDGFRL EFNB2 ARL3 GUK1 PECR ENPP7 DNAJB1 EFS SERPINB1 DNAJB4 FAM171B SIRPA INSR COL2A1 SF3B4 FCN3 CILP2 CCDC80 LILRA4 PAK4 FOLH1 LACRT WIF1 ENPP6 CA13 ELANE DNAJB11 HTRA1 AGT ADAMTSL1 F2 NADK TIMP4 PDXK SRA1 MDK NTRK3 DKK1 THBS4 RRBP1 LYN PDIA5 ENDOU FABP1 LOXL3 ACAP2 ABLIM3 PCBD1 PRSS27 APOA1 MMP16 TAGLN2 MMP8 MANF ECM1 MAPK3 SMPDL3A GOLM1 PLAUR H6PD PTPN9 FCGR3B IL10RB UNC45A KLK13 PTPRJ QPCT MGAT2 TGFBI TG SERPINF2 CINP CLEC11A ARRB1 GMPR2 AKR7A2 GLRX2 GPC5 PSG4 OAF TNFAIP3 GZMA ZFAND1 CROT IGLON5 CHST15 FGF2 RSPO4 GSS OLFML3 MYOM2 IL12B EPHA5 ENPP5 TNFSF12 OLA1 DNPH1 SAR1A SFRP4 SIGLEC12 CNTNAP2 LINGO1 SPINK2 ALDOC CHAD PELO KYNU DLD NPW MAN1A2 ACADM CRYBB1 NOG HSD17B7 SFTPD TMEM132A PRDX1 CNP HK2 CPM SERPINA1 HSPG2 DNAJC30 F10 QDPR TGFBR3 TXNDC12 TBCE CLSTN2 SIGLEC6 ACYP2 RRM2B TAC1 REG4 GSTZ1 RAB21 IDI2 PAM HINT1 FCGR2A SEMA4A PDLIM1 LILRB5 UXS1 CST1 C1QTNF9 PEBP1 IGF1R RFK PCYOX1 CSGALNACT2 MAP3K3 GMPR RAB22A IL5RA NCR1 GREM2 SLAMF7 CLEC12A DBNL GRAP2 TMEM106B LGALS3 DNAJA4 XXYLT1 MINPP1 COL10A1 ARSB RBP7 PSG7 GMFG RELT NPPA PPA2 HAVCR1 LDHA POGLUT1 STX8 UGDH ELMO1 CRHBP ACBD6 DPY30 CEACAM8 CRADD VTA1 ARG2 POGLUT3 PLXDC2 FGG TNFRSF6B MSR1 FBP1 B4GALT6 ARHGAP25 SECTM1 NUDT9 KLK7 CFD FGL2 NNMT CTSZ TEK CBLN4 ERAP2 ENG HAGH GPC1 TIMD4 HSP90B1 SERPINA12 NTNG1 TNFRSF1B TNR SIAE CFH IL6ST IBSP HABP4 GAPDH NFKB1 BTNL8 TMEM132B COMP GSTP1 RIPK2 APOH LCT SULT1C2 GSR INSL5 PSMB1 CST5 GRAMD1C ADGRG1 KRT20 PMM2 NAGLU THG1L SELENOW USP8 BDH2 SERPINA4 MGP TRIO DUSP28 RARRES2 BPNT2 FKBP2 UROD C4BPA NMT2 C1orf56 PLTP GLIPR1 SIGLEC14 SPINK5 LY75 FAP OBP2B CD8A NECTIN4 CXCL12 HEBP1 COL3A1 ISG15 GSTO1 ITPKA INHBC PPIE SHMT1 LEPR LAYN MFAP2 S100A7 GBP1 CHGB SEMA6A MAX LRRC15 SH3BP2 FHIT POSTN NMRAL1 IFI16 CCL19 MRC1 TF GSTA1 NT5C2 KIR2DL3 DEFB1 GATM CXCL11 C1QTNF3 APMAP ITIH1 NUDT12 TNFAIP8 CASS4 FLT4 GKN2 CD33 GLRX3 METTL24 MMP7 CHCHD10 CPA4 ERBB3 KLK3 P4HB MAN1C1 ZG16B EPB41 MTHFD1 DEFB104A PRXL2A GNMT DNER UPP1 PLAU CETN3 CA10 RAB2B GFER APOL1 C9 TLE5 LGMN MAPK9 ISLR2 GRHPR PF4 PDCD6 APOBEC3G GXYLT1 AZGP1 CCN4 IRF2 UNC5D FUT8 CXCL9 PPA1 ZYX TARS1 LBP PLEK PARK7 CBLN1 CST6 SEMA4C SPART PYY ENO3 TEC TNFSF15 ERLEC1 CHST4 TNFSF13B ADM2 SLITRK1 APOF CLEC1B CXCL6 REG3A SOST B3GALT6 NPNT GMDS CLPS POMGNT2 NUDT2 GP1BA GFRA1 FKBP1B RMDN1 KLK10 REXO2 CRISP2 QSOX2 GLB1 RTP4 SH3GLB2 IGFLR1 ARSK KIT ADH7 DSCAM FGFR1 SPINT3 EIF2B1 VAV1 PRSS2 NTF3 SERPING1 HPSE LMAN2L SCG3 IDO1 SMPD1 FLRT3 EPHB1 SYT11 FTL EPHA1 CSRP1 NT5C OLFM1 FUT5 ATF6 SORD IFIT3 CALB2 FMOD NME2 UAP1 GPNMB DMKN SDSL ACVRL1 MMP2 PCSK1 MTMR6 ALCAM S100A12 CPN2 ICAM5 DNAJB12 HAPLN1 OLFM3 FCRL6 CTSF ENTPD6 SERPINA5 NDST1 CRYGD MPPED2 CHL1 BDNF PMVK CRTAC1 RTN4IP1 RETN FUT3 COL6A1 IVD HSPA13 MSMB VASN EVL BMP7 PIP HEXIM1 MMP9 BIN1 C6 NAGPA DOK2 MYBPC1 GRPEL1 FAM234B CTRB2 OMD NID2 ITPA TNC TMEM132D CBL IL17RA CCM2 SEMA5A NRP1 CTRB1 MUSK BCAN IL12RB1 MGAT4B CST7 CD160 CD163 BPIFB1 JUND RABEPK TFF2 C1S PDGFC RBM17 CACNA2D3 GHR NLGN2 MST1 DLK1 ADAMTSL2 RSPO1 HMG20A EPHB4 NRCAM UROS SLPI STAT3 CHST9 ATXN3 LIPN LYPLAL1 FSTL1 SIGLEC1 GFRAL SMOC2 PLG EPHB6 CTSS MBL2 CLEC4G MCF2L ALDH1A1 CADM1 CSF2RB ENTPD5 CCL21 RAD51D HEXB CPXM1 CFHR4 SCIN CNTFR LGALSL ITIH4 STAMBPL1 HOMER2 DKKL1 PDGFRB LAMC2 KNG1 SPARC NSFL1C IL36R PRSS1 LRRTM2 MAD1L1 CCL11 TIE1 PGP VTN TPST1 PLXND1 TESC CDCP1 TLR3 COL6A2 ST6GALNAC6 REG1A CMPK1 AGFG1 TREM1 NMT1 SERPINB5 FOLR2 MATN2 CXCL16 CFHR5 PEAR1 CCDC134 NECTIN2 ADAM23 CD300C ROR1 HGF ST13 OGN HDHD3 IL11RA CA6 PGLYRP3 FCGR2B TFF1 KL PRG3 IDH1 TCL1A MTPAP AMY1A FABP2 VWF B3GAT3 HTATIP2 CCL15 TREML2 SV2A FAS NID1 VIT HAPLN4 FAM20B CACYBP PRSS57 CLN5 ERO1B SEMA6B NTRK2 MYOC IGSF8 MET PTN CHMP2B TCN1 PSG5 PLOD3 S100A14 CBR1 SMAP1 ANXA4 LGALS9 MAPRE2 C1RL ARSA ENPEP DSG2 ANGPTL3 CHRDL2 NOTCH3 CPQ CRTAM ALPG ENGASE TSG101 DKK3 PDE5A TPSAB1 GPC6 IFNLR1 RHOC YWHAB CASP3 APEX1 GALNT16 MFNG KIRREL2 MX1 LRIG1 CRISPLD2 REG3G FOXO3 CBR3 B3GLCT PSG3 LRRC4C OAS1 FIS1 IGFBP5 BLVRB CTSV LRP10 RCN1 GPX7 CERT1 FOXJ2 PXYLP1 RRAS2 SNX8 BTN3A3 EDIL3 MIA ASAH2 CDHR5 VWA1 CHST12 LEAP2 FCRL3 MOB1A HSPB1 TXNL4B SCGB3A1 CFI ARPC1B FGF23 IL7R LAP3 TP53I3 GAS6 MATN4 LYPD3 RBP4 CHGA PGLYRP2 SPINT1 SERPINB8 DHX58 COL6A3 POLM RGMB AKR1A1 CKMT1A A2ML1 CD4 APOA4 ALDH6A1 CRLF1 FGFBP3 BRSK2 FKBP7 SERPINB13 IDI1 CRIPTO FBLN5 CHI3L2 GNRH2 RNASET2 LGALS2 THBS3 CAMK2D RRM1 IL33R CPLX1 IL1R2 PUS1 GCA CXCL1 SCUBE1 NAGK CCL3 SORCS1 CAMP FAM20A LCP1 PDCD5 ST3GAL6 GRN CHST11 RPS6KA1 SDF2 SCARF1 FJX1 PCSK2 PKP2 B4GALT1 GAS1 G3BP1 AKR1C3 LAG3 SELL B4GALT2 PARVA CD72 STIM1 NETO1 ECI2 LCN2 FER CD36 IGFALS ANXA5 GGH HGD PBRM1 OMG HP ISCU PDGFD LDHC PLEKHA1 ARHGEF25 UST ASPH TINAGL1 CCL18 GZMK ASGR1 CST2 GLIPR2 EMILIN3 TPST2 LIFR QPCTL CRNN ERN1 ARHGAP45 COMT RAB31 TNFRSF11B ANGPTL1 TCEA2 CARD9 PCBD2 VNN2 BCHE PRTN3 GZMM DSC2 KDR PCOLCE MMP1 PCDH9 TNFAIP6 GSTT1 GIP TIMP2 SCARA5 RSPO3 APOE CD200 PRDX6 SPINK1 ATRN KPNA6 PRCP ASL UBE2F APP MMP13 IGDCC4 SPON1 GC PROS1 PDCD1LG2 TMEM190 MANEA IFNGR1 SERPINA9 SERPIND1 PRPSAP2 ATP1B2 ITIH3 CRAT UCMA EGFR HDGF PPT1 NRP2 C3 PRSS3 NDRG3 FBLN1 NPPB RNASE3 CCL14 AKR1C4 PENK OPCML LY9 ENPP2 PLXNB2 MESD APCS CHI3L1 AP1G2 ANXA11 CD86 SRGN NOTCH1 PGM1 ARFIP1 NUDT5 FGFRL1 C1QL1 ANGPT2 F13B SLITRK5 THYN1 NIT2 AMBP TMEM106A COL9A1 GDI2 MDGA2 PLA2G7 REG1B SUMO3 SOD3 ADA2 HTN3 LYVE1 SCO2 TLR1 FCMR LIMA1 DCTD NBL1 KLK12 CARHSP1 SPOCK2 OLR1 DEFB4A PLXNA1 ARL4D ARB2A SUB1 SHBG HPGDS RARRES1 GCLM NAP1L4 NPTX1 ACAN ESAM ACP6 GRAP LDLRAP1 WFDC1 CD5L SERPINH1 CCN5 ASF1A CD274 PTK7 ISOC1 NT5C3B ADI1 GLO1 CR1 IGSF3 PI3 NTM CLIC5 POFUT1 SWAP70 PCSK9 DBI OSMR PATE4 NT5C3A ESM1 KIAA2013 PRKCSH SLIT2 EPO VEGFA MYO6 CPNE1 CDH5 VSIR SERPINE1 GNLY KREMEN1 GNPTG CALCOCO2 TAPBPL CLEC4C IL18R1 ITLN1 COLEC11 CNTN5 IGFBP7 ACY1 MMP10 TPSB2 TTL YWHAE PTGR1 MAP2K1 SPOCK3 MAPK8 PPP2R5A HSD17B14 WFDC5 GFRA2 GDF15 ADSS1 THBS2 FGR APOA5 PRSS22 LGALS8 NANS CA11 CNTN1 SAA4 CREB3L4 POFUT3 SPON2 FGL1 CST4 PNP AKR1B1 EPHB2 IL2RB PDK1 THSD1 AMY2B VPS26A UBLCP1 INHBB LGALS4 IL17B KLKB1 IDUA STC1 HMOX1 AHSG CD200R1 NHEJ1 NEO1 SAA2 NTN4 VWA2 TALDO1 CTSD FLRT2 MAGI2 BMP1 A1BG ARF4 MTHFD2 XCL2 TMEM132C NQO1 LCN1 NPTXR CSK STX1A LUM SNAP29 HRG ETFA METAP1 TNFRSF19 GP6 IL20RA POR NPL CCS ALKBH3 RAP1GDS1 CPB1 F7 FETUB LRRC32 AFM CCNH WBP2 ASPN RGMA CMBL CSF1R ACOT13 COLEC12 SERPINA11 CREG1 ICAM4 INPP5B F5 CDON IMPA1 MPO NAXE TXNDC15 NME4 DECR2 COL1A1 UBXN2B FCRLB COL15A1 HDHD2 CTSH LECT2 CLMP LRP12 PTPRS TNFRSF1A DCTPP1 CPLX2 PGLYRP1 MANBA ADK NUCB1 NPTX2 REN SPINT2 ACBD7 SLITRK3 MSMP CNTN2 TPP1 LILRA2 MGAT4C TNFRSF17 ROR2 MUC16 ANTXR2 MAN2B2 COCH NRXN3 TNFRSF21 OXT SMAD1 CDH17 PMEL BOC FCER2 HBZ FAM151A PPCS APOC1 RPN1 BOLA3 AMY2A BOLA1 DAPK2 CTSB VEGFC KLB GSTM3 CCL25 COL18A1 DUT IL16 UBASH3B NT5E PPP1R14A JAG1 GPT ALDH3A1 LGR4 UBE2N AMIGO2 C1orf198 ULK3 TGM2 FCN1 APLP2 GPCPD1 PSAP CD68 SEMA3G CX3CL1 EPHA2 HNRNPAB GZMB ALDH2 ADH1C SMOC1 GUCA2B FCRL4 WFIKKN1 LARGE1 NMB APOC3 SEMA3E MAPK12 ACAT2 RNASE6 PDHX LRP4 DNAJC17 RBP5 CAPN2 RAB6B AGAP2 APOB CXCL10 CAPG NAPG PGLS CCL3L1 NAAA CD58 GLTPD2 CFHR2 PROK2 PRPSAP1 SAA1 NELL1 CNTN4 PSME1 CD55 BID MTFR1 ABL2 ATOX1 BPIFA2 CTSO MANSC1 MAPK13 ROBO2 TXNDC5 PCNP S100A4 IRF3 RAB2A SLAMF6 MAPRE1 NISCH TMEFF1 GABARAPL2 KRT1 DPP7 PPID IL9 HMGCS2 RALB AIF1L COL28A1 APCDD1 CCL23 GLYAT PRKCB SULT1A3 ADH4 LILRB3 KLK14 RIDA IGF2R KRT5 CCL5 HBQ1 ICOSLG TMEM9 LILRB1 PNKP GSTM1 ALAD LDHB IL22RA2 LPO SERPINF1 SPINK4 S100A16 FTCD GSTM4 LRRC4B EFEMP1 CD46 MXRA7 FAIM CD48 MAP2K3 MAP1LC3A PC CDNF ECHS1 MASP1 HS3ST3B1 SNX1 SULT2A1 SIRPG EDAR CEMIP2 GP5 C7 MIF IL1RAP CNPY3 IL18RAP OLFM2 PRMT3 MTHFS GLCE EIF1AD PPP1R1A ANGPT1 LRP11 TWF1 GBP2 TK2 CLSTN1 FLII ARG1 DTX3L CPZ C1QTNF5 CRELD1 CXCL5 PLA2G2A DTYMK ENO2 NCAN SPP1 PTPRU BPHL TIMP3 A2M POLI TRDMT1 LILRA6 TCN2 CCL17 GORAB ADAM22 IRAG1 STX7 CLEC3B IL22 WFDC2 SERPINB4 AKR7A3 B3GNT2 RFESD CST3 TREML1 GLUL LMAN2 NSF FGFR3 GCKR PLEKHA7 FSTL4 FN1 STARD5 APRT ANKRD27 KIAA1549L SERPINE2 SCGN KLC1 ADH6 C5 CA3 WFIKKN2 CCL16 EFNA3 MVD TNFSF8 FH ADGRE2 CA12 ADH1A CEL MLN GLRX INHBA LILRA5 TFRC RET SPHK2 RNPEP S100A2 FBP2 EBI3

Column: 10519_2025_10233_MOESM1_ESM.xlsx-S23_offspring_bw_and_maternal-Unnamed_1
Genes (10): EFEMP1 LIMA1 SEC22A CSK PRSS8 LGALS4 NPPB ACADVL ULK3 CTRB2

Column: 10519_2025_10233_MOESM1_ESM.xlsx-S24_own_bw_and_fetal_effects-Unnamed_1
Genes (8): TNFRSF6B TNFRSF17 MAPRE1 ACADVL LILRB3 PLCG1 PSG7 INHBB

Column: 10519_2025_10233_MOESM1_ESM.xlsx-S27_protein_summary-Gene_name
Genes (6): LIMA1 ACADVL EFEMP1 LGALS4 TNFRSF17 PLCG1
